Source: Rummagene, which extracts columns of genes from supplementary tables. Genes are given as human symbols even where the study used another organism, and not in the table's order.

Genes (12): TCTA, LIMD1, PPP1R15B, EVC2, POC1A, TBX15, SDCCAG8, LEPR, EPHX2, PLXNB1, PTH1R, RHOA
Column: 41437_2025_Article_770.nxml-Table_4_--Gene

Genes (34): COL18A1, PFKL, LETMD1, GALNT6, TFCP2, IFT57, POU6F1, PTPRO, SLC19A1, EPB41L4B, AIRE, DAZAP2, HEG1, SMAGP, CSRNP2, LEPR, ADGRL4, DYNC1I1, CAMK2D, CEP78, CELA1, PTPN3, E2F6, TSPAN19, BIN2, DNER, ADAMTSL1, QTMAN, GSTCD, SLC6A15, TBX15, EPHX2, SLC4A8, DPYD
Column: 41437_2025_770_MOESM1_ESM.pdf-0-NCBI_Gene

Genes (20): COLEC10, SLC19A2, PIGL, SDCCAG8, FRYL, PIK3C2B, SELP, ARAP2, EVC2, PDE8B, RIMS2, UBB, RPS6KC1, RNFT1, RPS6KB1, SLC10A4, NCOR1, TBC1D4, IQGAP2, PPP1R15B
Column: 41437_2025_770_MOESM1_ESM.pdf-1-Unnamed_1

Genes (41): FHOD1, ATP6V0D1, KCNQ2, BIRC7, TSNAXIP1, YTHDF1, CARMIL2, RTEL1, CENPT, ARFRP1, TPPP3, STMN3, ENKD1, PTK6, ZDHHC1, SLN, RIPOR1, CHRNA4, ELMOD1, EEF1A2, HSD11B2, EDC4, KCTD19, NUTF2, FNDC11, GFOD2, GMEB2, WT1, ZGPAT, SLC17A9, PARD6A, TNFRSF6B, SLC9A5, PLEKHG4, CTCF, AGRP, SRMS, RANBP10, ACD, ALKBH8, LRRC36
Column: 41437_2025_770_MOESM1_ESM.pdf-2-ZBTB46

Genes (17): SLC6A3, DNAH1, RPL29, PDCD6, IRX4, CCDC127, DUSP7, EXOC3, CEP72, SYNPR, RAPGEF2, SDHA, RNFT2, SLC9A3, BRD9, TPPP, POC1A
Column: 41437_2025_770_MOESM1_ESM.pdf-3-Unnamed_1

Genes (46): IQCF1, USP4, CACNA2D2, GMPPB, APEH, KLHDC8B, DAG1, NICN1, DOCK3, IP6K1, BSN, DCAF1, USP19, IHO1, PRKAR2A, CCDC71, TRAIP, TCTA, SLC25A20, QARS1, NCKIPSD, NDUFAF3, RBM15B, IQCF3, RBM5, MANF, AMT, DALRD3, CAMKV, RHOA, QRICH1, P4HTM, RBM6, UBA7, RAD54L2, MST1R, IQCF2, MST1, MON1A, IMPDH2, IQCF6, SEMA3F, TEX264, WDR6, GRM2, INKA1
Column: 41437_2025_770_MOESM1_ESM.pdf-4-RRP9

Genes (38): KHDRBS2, COL7A1, SACM1L, SCAP, PTH1R, PLXNB1, DHX30, NME6, SETD2, LIMD1, PRSS50, TMEM89, CCDC51, CCRL2, SMARCC1, TREX1, LZTFL1, KLHL18, FAM240A, TMIE, ELP6, NBEAL2, KIF9, ATRIP, CRIPTO, CSPG5, SLC26A6, UCN2, ALS2CL, SPINK8, CCR3, CCR5, MAP4, CDC25A, PFKFB4, SHISA5, CCDC12, SLC6A20
Column: 41437_2025_770_MOESM1_ESM.pdf-5-CELSR3

Genes (18): ZNF511, PPP6R3, ECHS1, ASAH2, CYP2E1, PDGFA, CFAP46, ADAM12, PIK3C3, CPEB3, ZNF532, FUOM, ZNF32, DISC1, MTG1, ARHGAP28, TUBGCP2, CALY
Column: 41437_2025_770_MOESM1_ESM.pdf-6-Unnamed_1

Paper: PMC12137591
